Paper: PMC7021771 (part 4 of 4)
Gene lists read by software from the paper's tables and supplementary files (Rummagene). Names were converted to human gene symbols, whatever the organism studied; row order is not kept.

Column: 41467_2020_14684_MOESM10_ESM.xlsx-CASZ1b_regulated_HSMM_signature-GENE_SYMBOL
Caption: pRb repressed genes were negatively enriched (Fig. 4e–h, Supplementary Fig. 4d, and Supplementary Data **7**)  Supplementary Data 7
Genes (211): DEFB103B C1S ZNF106 GADD45G NTN4 CTXN1 ANK2 NEB CAVIN4 RARRES2 ANKS1A CYRIA UCP2 DLL1 BCL2L11 CDKN1A MYH13 FIBIN GMPR MMP11 HES6 FAM171A2 MYH7 GSG1 SLC7A7 LRIG1 LAD1 DPYSL5 RYR1 JPH2 CKB ENO3 COX6A2 LRRN1 EGLN3 ARPP21 STMN2 CAV3 ADAMTS5 DTNA STAC3 FABP3 LURAP1L ITGB1BP2 CHRNG MYOZ2 TGFB3 HSPB2 TNFAIP2 CRIP1 GATM MMP1 CACNA1S SSPN DERL3 HRC MAPRE3 MYH6 EFHD1 IL20RA MEF2C NECAB3 PTGES3L AFAP1L1 TSPAN7 COL5A3 GPRC5C HMGCS1 FNDC1 APOL4 PRR5 MYOG ACTA1 C1orf105 SFRP4 ASAP3 APOE AQP1 MYL3 CHRD TMOD1 VCAM1 GYG2 SIPA1L2 LMOD3 HTRA3 BCAM APOBEC2 KLHL40 SMYD1 TMEM119 CLSTN2 MYL1 TPD52L1 ADAMTS10 H2AC6 ACHE MYL6B SYNPO2L TNNC1 HSPB8 REEP1 ARL4C SEMA6B FNDC5 RBFOX1 UNC45B TNNT2 SRPK3 DHRS3 ADAMTS14 HSPB3 TNNC2 H2BC21 BCAS1 LRP4 SORBS2 TRIM54 VSTM4 MYBPH MGP LGR4 NFATC4 MYH2 RIPOR2 SHD CEACAM19 TTN CCDC141 MFAP4 HDAC9 CDKN1C OLFML2A MAMDC2 TNFRSF25 ACTN2 NPNT NTF3 PADI2 TNNT3 LMOD2 PKDCC MYH4 PLEKHG5 SGCG TMEM132A CKM VGLL2 CRABP2 TMEM182 ACTA2 TNNI1 KISS1 CADM4 HES1 GPC2 CHRND PALMD IL32 COBL HJV AHRR MYOM3 RASSF2 TNFAIP6 MYL4 FHOD3 F13A1 IGFBP5 VDR MYH3 AKAP6 TSPAN33 HS6ST2 RASSF4 CSDC2 KLHL41 LDB3 FOLR1 MYH8 DCLK1 MYH1 DEFB103A TNNT1 PDIA2 MYMK EEF1A2 CARNS1 TM7SF2 NPAS1 CDK18 SMPX FBXO32 MAL CACNB1 VASH2 COL16A1 TCAP ISYNA1 DBNDD1 TAMALIN FHL1 PIM1 CD34 FBXL22 OBSCN CASQ2 SRL OLFM2 JAM2 PDZRN3

Column: 41467_2020_14684_MOESM10_ESM.xlsx-CASZ1b_regulated_RB1_targets-GENE_SYMBOL
Caption: pRb repressed genes were negatively enriched (Fig. 4e–h, Supplementary Fig. 4d, and Supplementary Data **7**)  Supplementary Data 7
Genes (226): TOPBP1 WAC KPNA2 ORC6 PTGER4 PCLAF MCM5 CKS2 NASP ANLN MDM2 PTGIS SCOC CBX5 KANK3 LAGE3 FIGNL1 RAD51AP1 RAD21 VAMP5 UBE2T PSIP1 CXCL1 BIRC5 PRPF19 ETFB TRIM37 PRRX2 H2AZ1 NAV2 CDC25C CDKN3 DYNLL2 KIF20A ST3GAL4 CSE1L AURKA CCNB2 CDH2 CKAP2 LSM3 TSC22D1 ADSL CASP8AP2 TULP4 ANAPC11 IGF1R RANBP1 SLC12A2 NUSAP1 RBBP4 NAP1L1 KIF2C PRIM1 TFDP1 MIS18BP1 PENK CDCA3 SMAD6 HAT1 TIPARP TIPIN BRCA2 PCNA KIF2A PABPC4 CAV1 ALAD MRE11 ZMYND11 DOHH TARDBP EPHX1 SLC39A6 TIMM8A ARCN1 IPO5 XPO1 H2AZ2 MTCP1 CEBPZ CD34 HDAC2 STMN1 HELB SRSF2 MAD2L1 YLPM1 CCNA2 KLF10 IFRD2 RFC4 SEMA3C TK1 ECT2 RRM2 KIF11 ANAPC5 PRDX2 OTUD4 DSTN CIP2A GCLM PPP5C SFPQ BANF1 CDT1 SMC2 NUCKS1 MKI67 PARP1 E2F8 HAS1 CENPK TRIM59 POLA1 EI24 TMEM106C GMNN PRADC1 E2F1 CBX6 ZNF808 HAUS3 CDCA5 HMGA2 VCAN CKS1B CDC45 TNRC6A KIF4A FAM13B HNRNPR DCTPP1 PRC1 H2AX DLX1 HSPD1 ILF3 CPSF2 HIP1R KIF22 PLK1 AHCY FBLN1 HNRNPC HMGB3 IDH2 DEK RFC5 DTYMK COL6A3 S100A3 TGDS DLGAP5 IFI27 HMGN1 NAA10 TYMS SAE1 GAS6 EREG CCK IL1R1 CHAF1B CRABP1 LMO7 RFC1 GSK3A DNAJC9 PIMREG CCNF PTMA HPF1 WWTR1 NQO1 NOP58 RCL1 SASS6 COX6B2 CDK1 MCM3 CRIP2 MCM7 BUB1 LUC7L3 SMC3 OGT MCM4 IQGAP3 RAD51 ID4 CENPA TMPO CDC6 KIF23 RACGAP1 SET PERP BTBD1 RAMP3 FUBP1 LSM4 ANP32B HMGB2 ASF1B NSMCE4A UBE2S RBMX TRIP13 MYH11 CDCA7L PDIA3 FAS CDK2 KITLG RBL1 NEK2 GREM2 DTL PSPC1 GCLC BRCA1 CCNB1 PTGES3 NIPBL

Column: 41467_2020_14684_MOESM10_ESM.xlsx-CASZ1b_regulated_E2F_targets-GENE_SYMBOL
Caption: pRb repressed genes were negatively enriched (Fig. 4e–h, Supplementary Fig. 4d, and Supplementary Data **7**)  Supplementary Data 7
Genes (51): CDK2 PCNA RB1 DUT PRC1 CDC20 RRM2 MKI67 HMGB2 TK1 BUB1 AURKB EZH2 TRIP13 MCM7 RRM1 FEN1 NUSAP1 CDT1 SGO1 RAD51 CDK1 MCM3 UBE2T STMN1 ANLN CDCA7 CCNA2 KPNA2 LIG1 E2F8 ASF1B CCNB2 SMC2 RPA1 PRIM1 NCAPH PTTG1 NDC80 TYMS HMGB3 DNA2 DCTPP1 CCNB1 LBR RFC3 DBF4 CCNE1 TOP2A SLBP CDKN2C

Column: 41467_2020_14684_MOESM17_ESM.xlsx-Fig_5b_left-Figure_5b_left_panel
Genes (7): MYOD1 MYLK MEF2D SIX1 TNNT2 IGFBP3 TEAD4

Column: 41467_2020_14684_MOESM17_ESM.xlsx-Fig_5b_right-Unnamed_0
Genes (7): NGF BDNF SEMA3D SOX4 NRP1 SOX2 SEMA3A

Column: 41467_2020_14684_MOESM17_ESM.xlsx-Fig_6c-Figure_6c
Genes (308): FMN1 IER2 SCHIP1 SMURF2 SHISA2 SLC8A3 SLC38A4 NIPAL4 SOX9 KIRREL1 PURB COL19A1 TOM1L2 CLINT1 PAPPA CXXC5 SERPINE2 SACK1C MTBP MEDAG RUNX1 CELF2 NAV2 EBF3 PCBP1 ZC3H4 GCOM1 AZIN1 MAT2A GAPDH PNMA8A PCDH8 POLR3GL CDKN2B ZMYND8 CPA5 PCDHGC5 ITGA11 CCND3 DPF3 SEMA5A ADORA1 NTF3 HIVEP2 ARHGAP12 ADAM12 ERRFI1 ARHGEF2 PBX1 TMEM170B ZNF608 HHAT TAS1R2 TRMT5 CALML3 LMNA GHITM SACS MGLL MSRB3 PGF BCAR3 CPA4 STK17B ITGB6 VASH2 SLC8A1 NCOR2 ADGRG6 AHDC1 CHSY1 MAGEF1 TNS3 AFF3 EML4 LOXL4 MTUS1 CUBN RGS3 GSG1 ACTBL2 SIX1 DYRK2 RUNX2 PTPA TSHZ3 PAG1 COL9A1 IRF2BP2 MYOF B4GALNT3 RND3 EDNRA PLEKHA6 OTOR SPARC TNP1 CDON PLXNA2 IGFBP3 SELENON PHB1 SPAG17 NPAS2 ZFP36L1 DOK1 NPY BDH1 CTNNBIP1 RGMB HMGA2 PPP1CB ZFP36L2 HOOK1 PLEKHG3 HEY1 IGLL5 PHC2 SLF2 EGFR SNTB1 ZBED11 C9orf50 FNDC3B MAMDC2 ANXA2 DUSP4 PTPRU JUNB TXN2 NUAK2 PXN ACTN4 JOSD2 CDK5RAP3 HIVEP3 GSN CALD1 NOG NR2F2 GDF15 SIX2 HIF1A NPL TRIM62 SVIL ZNF668 PHLDB2 LIMS1 H3C15 KIAA1755 LAMC1 CCND2 FANK1 COL1A2 KRR1 ZMIZ1 SHC1 JPH2 R3HCC1 LZTS1 NTM HOXA9 MRPS28 KAZALD1 S100A2 NAA20 ID1 RAD51B SSTR4 OTULINL SPRY1 PYGB HOXB1 CPA1 ABHD10 NCKAP5 NES RPL23A SLC38A2 NPTX2 GNG2 IRF2BPL WDFY2 SPATS2L MTURN CAPZA3 LBX2 BAHCC1 IER3 ARRDC4 PLAU WWTR1 MYOD1 SUSD1 MYH9 TLE4 CDH13 FGF1 PODXL LDLR LRRC17 EMP1 CDC42EP3 ITGA3 LRTM1 SSH1 CARD10 SCML4 CDK6 CXCL8 GPR84 RSU1 LZTS2 SPRY4 MACF1 MSC TRAF3IP2 MEF2D RGS1 FAM174B MEX3B DNAJC15 ASAP2 VAMP3 LIF IPMK CCDC171 FGGY RBFOX1 PLS3 ARHGAP18 GAS1 KRT80 HOXB2 FSCN1 TCF7L2 NNAT CDC50B ID3 IQGAP1 SGIP1 BMF DENND2B KCNN3 TRIO CTNND1 NUAK1 TOX3 LRATD2 TBL1XR1 EDN3 MARF1 DAD1 MSI2 AKAP6 UGCG SERPINE1 HECTD2 FLNC GBF1 BOC CIMIP1 IGF2BP3 SPRY2 ANKRD2 TRIM32 LOXL1 TUT7 FXYD2 GADD45A CRIM1 DLC1 SPC24 MAF FZD2 CNIH3 MSGN1 TGOLN2 SMAD3 SYNJ2 CAV1 IGF1R CROCC SOCS3 LSP1 JUN IER5 ADA2 UTRN NDFIP2 SOWAHB TANC1 TNFRSF1A TEAD1 STK17A IRS1 BCL2L1 TSPAN9 TNRC18 SPTBN1 PHLDA1 ZNF217 WNK1 KCNJ15 RIN2 DUSP6 IFFO2

Column: 41467_2020_14684_MOESM17_ESM.xlsx-Fig_6c-Unnamed_4
Genes (272): ATP2A1 FKBP2 RUBCNL SPRED2 KLF3 FOSL2 SMARCD3 KISS1 PATZ1 TOB2 ZEB2 B3GNT7 BTBD19 ZBTB1 DBN1 ATOH8 LDB1 ISG20 STK40 ETV4 MMP14 LGALS9 OLFML2B ARHGEF28 CTDSP2 HSPG2 SHB TGM2 CCAR2 PSD3 ANP32A PSAPL1 TPM1 TMEM278 HDAC7 BCOR MPG WASF3 GPR61 BRINP2 TBC1D24 EDN2 SH3GLB1 ALK ECE1 RASGRF1 HEYL RUMY2 TIPE3 DDIT3 ZBTB18 ZNF775 SH3GL1 WNT5A DPF3 EBLN2 GALNT1 DNAJB12 RACK1 PREX1 RBM20 SIX4 CCR7 TLE4 NCKAP5L TRIP10 UBC SGCD LIMS3 SRGAP2B DNAJB1 LOXL4 ADIRF PARVA TNS2 SLC9A8 SHISA2 TRIB2 ARID1A UHRF1 ASPH RUMY1 MEIS1 TOP1 MYO18A URB2 ITPRID1 WRNIP1 PLXNA1 COLGALT2 RCC1 POLR2J SH2D6 TTYH3 SRGAP2 SLX4IP CASZ1 DYSF ZFP36 HEXIM2 RDH5 SLC16A3 DEPP1 SLC9A1 DGKZ LHFPL2 MXRA7 IGF2 NIBAN2 VSIG8 CCN2 IER5L ACTG1 TRAF4 GRK5 C17orf67 KLF7 MCTS2 SERPINH1 SH2B3 CAPN2 RAI1 ST3GAL5 ROBO1 TGFBI FURIN EYA4 TBC1D22A TSC22D3 DAAM2 CYP26B1 MCL1 SMG9 PKM VIM NRP2 MARCKSL1 HDGF SSTR5 FGFR4 PRPF40B PTGFRN PLXNB2 CIC TUBA4A PPP1R18 DNMT3A IGF2BP1 PGBD5 IGF1R LIMK2 MMRN2 FAT1 TRIM55 TTC7B PGPEP1L GALNT15 SLC67A1 SH3BP1 FZD2 NUAK1 PRKCA MTHFD1L HNRNPUL1 VAMP3 PFN1 VGLL4 CREB3L1 STN1 EPHA2 EGFL7 AJUBA S100A11 STPG4 STC2 S100A16 SH3BGRL3 SSBP4 CCND2 SOX8 LIMK1 H2BC21 ERCC1 ATF7IP KIF26B MEIS2 RUNX1 NEURL1 HNRNPL CLXN ETV6 MN1 EHD1 BMP4 TAGLN3 ATN1 DDIT4 TGIF1 ATP5MC2 PLEKHO1 TACC2 BCL11A LAPTM5 CDH5 FAM50B OGDH TRIM8 ADGRL2 PDGFRB SLC29A1 SNX5 BET1L PDE4D COBL CUZD1 TSN RASA4 ID2 ZNF750 CYB561D1 WEE1 SLC39A13 CSRNP1 STX16 ANKRD55 SOX11 SSBP2 PTPRU SPEG SLC8A3 TSPAN9 WNK1 SYNPO2L CDC42EP4 SEMA4C IFIT3 SPEN TNFRSF6B GNB1L SLC25A37 MAMSTR PRAC1 NOG MDGA1 KAZN COL1A1 TNP1 PPARGC1A EPHB3 BCL9L PLEC UVSSA BCL2L11 ENC1 BRD2 CCDC97 B4GALNT3 CNOT12 SLC38A1 RIPOR3 ACSBG1 MIDEAS SMG6 FANK1 ZNF608 DUSP10 SRRM4 PKNOX2 EXTL3 TNNI1 IGFBP3 RAPGEF1

Column: 41467_2020_14684_MOESM17_ESM.xlsx-Fig_6c-Unnamed_8
Genes (64): FAM180A PTGER2 INPP4B DAAM1 HLF MICU2 B3GALT2 PDCD1LG2 DCBLD2 SPAG17 MAP2K1 SLC44A3 HAAO RMI1 FN1 C1orf105 TNFSF18 EYA4 BMERB1 FZD4 SSTR4 FILIP1L NOTCH2 C8orf34 SPRY2 AKAP13 LAMB1 GLRX NPY SLC38A2 SHROOM3 PDE4D GORAB RAI14 CDH2 QTMAN PCDH7 FRMD6 SORCS1 THUMPD2 SLC38A4 TIMP3 NXPH1 SIPA1L1 EFNA5 CREB5 RBFOX2 SELENOP PBOV1 NPAS3 BTD EPS8 ZNF366 SAMD5 CDKN1B ZNF831 ZZZ3 CFL2 EBF1 PODXL KLHL29 ADGRL2 PRKD1 TRIL
